Paper: PMC8658024
Source: Rummagene, which extracts columns of genes from supplementary tables. Genes are given as human symbols even where the study used another organism, and not in the table's order.

Column: ijms-22-13028.nxml--Gene
Caption: below, COLEC12, CYBRD1, ENPP1, and TMEM237; and the nuclear envelope protein TOR1AIP1 (Figure 2a, **Table 3**)  Negatively affected proteins in PEX3-deficient cells, i.e., putative PEX3 substratesACBD5COLEC12LRRC15PEX3TOR1AIP1COL1A1AGPSACAD11STX6CCDC136FAR1PXMP2ATL1COL6A2LOXERMP1CYBRD1TMUB2ABCD3SCP2CDCP1COL6A3TMEM237ENPP4HTRA1VAMP3MFGE8PRSS23DHRS4ITGB5FBLN1COL6A1PCSK9CTHRC1DHRSXHLA-CCCDC80RTN3ENPP1PLOD2RHOT1COL11A1NDUFV3PCOLCEAIFM2MAN1A1ACBD7ICAM1CTSBDHRS7BLAMA4LEPREL1PEX13PDIA5FKBP7
Genes (55): ABCD3, ACAD11, ACBD5, ACBD7, AGPS, AIFM2, ATL1, CCDC136, CCDC80, CDCP1, COL11A1, COL1A1, COL6A1, COL6A2, COL6A3, COLEC12, CTHRC1, CTSB, CYBRD1, DHRS4, DHRS7B, DHRSX, ENPP1, ENPP4, ERMP1, FAR1, FBLN1, FKBP7, HLA-C, HTRA1, ICAM1, ITGB5, LAMA4, LOX, LRRC15, MAN1A1, MFGE8, NDUFV3, P3H2, PCOLCE, PCSK9, PDIA5, PEX13, PEX3, PLOD2, PRSS23, PXMP2, RHOT1, RTN3, SCP2, STX6, TMEM237, TMUB2, TOR1AIP1, VAMP3
